Paper: PMC12008345
Source: Rummagene, which extracts columns of genes from supplementary tables. Genes are given as human symbols even where the study used another organism, and not in the table's order.

Column: APJCP-25-4189-s002.xlsx-L2FC_4_CASKI_AND_SIHA-SIHA_854_genes
Genes (784): AASS, ABCA1, ABCA5, ABCC9, ABCG2, ABHD16B, ACKR3, ACOT11, ACOT2, ACOT4, ACP3, ACSL5, ACTA2, ACTL10, ADAM12, ADARB2, ADAT3, ADGRG1, ADGRV1, ADM, ADPRH, ADRA2C, AGFG2, AGMAT, AGRN, AHR, AHRR, AIFM2, AJM1, AKR1B1, AKR1C1, AKR1C3, ALDH3B1, ALS2CL, ALX4, AMDHD2, AMIGO2, ANGPTL4, ANKEF1, ANKFN1, ANTKMT, ANTXR2, ANXA3, AOX1, AP5Z1, APOBEC3C, APOBEC3G, APOL1, APOL6, AQP3, ARHGAP23, ARHGAP29, ARHGAP42, ARHGDIB, ARHGEF16, ARHGEF19, ARHGEF33, ARHGEF35, ARHGEF37, ARMCX3, ASB9, ASPA, ASS1, ATG9B, ATP2C2, ATP8B4, AXL, B3GNT9, BASP1, BATF2, BBLN, BCAM, BCAR1, BCAR3, BCL11B, BCL2L10, BCL3, BDH1, BDKRB2, BEST4, BEX2, BEX4, BHLHE40, BIRC3, BMP2, BMPER, C17orf107, C1QTNF1, C1R, C1RL, C1S, C2CD4A, C3, C4A, CA2, CA9, CACNA2D1, CAPG, CARD10, CARD6, CASP10, CASP4, CASP8, CATSPERZ, CAV1, CAV2, CBR3, CBY3, CCDC122, CCDC68, CCDC85B, CCDC9B, CCL28, CCNP, CCR10, CD109, CD40, CD44, CD55, CD70, CDA, CDC42BPG, CDC42EP1, CDC42EP5, CDCP1, CDH1, CDH3, CDK14, CDK6, CDKN1A, CDKN1C, CDRT4, CDYL2, CEBPD, CEMIP, CFAP300, CFB, CGAS, CHDH, CHN2, CHPF, CHRNB4, CHTF18, CIART, CKMT1B, CLCF1, CLDN7, CLEC11A, CLMB, CLU, CMKLR2, COBLL1, COL12A1, COL5A1, COL6A1, COL7A1, COMTD1, COPZ2, COXFA4L3, CP, CPA4, CPEB2, CPNE8, CPS1, CPVL, CPZ, CRACDL, CRB3, CREG2, CRIP2, CRTAC1, CRYBA2, CSGALNACT1, CSPG4, CSRP1, CTAGE6, CTSZ, CYBA, CYBRD1, CYP1B1, DAB2, DDIT4, DDO, DDX60, DENND2D, DERL3, DGCR6, DGKG, DHRS3, DHX58, DKK1, DLX3, DMC1, DNAH11, DNAH2, DNAJA4, DPM3, DPP7, DPYD, DRAM1, DSG2, DTX4, DUSP23, DYSF, EFEMP1, EFNA1, EFNB2, EHD2, EHF, ELF3, ELFN2, EME2, EMILIN1, EN1, EN2, ENG, EPAS1, EPGN, EPHA2, EPHA4, EPHB6, EPPK1, EPS8L2, EREG, ESPN, ESRP1, ESRP2, ETS1, ETV2, EVA1C, EVPLL, FAAH, FAM167B, FAM43A, FAM43B, FAM47E, FAS, FBLN5, FBXL8, FBXO2, FBXO27, FERMT1, FGG, FGL1, FOXL2, FOXL2NB, FRK, FSCN1, FSTL3, FUT1, FXYD5, FZD6, G0S2, GABRE, GAL, GALNT3, GATA5, GBP1, GBP3, GCNT2, GDA, GJB5, GJD3, GLMP, GLT8D2, GNA15, GPD2, GPR156, GPR87, GPRC5A, GPRIN2, GPX1, GPX7, GRAMD1B, GRAMD2B, GRB7, GSAP, GSTM3, GSTO2, GUCY1A2, H1-2, H1-4, H2AC11, H2AC16, H2AC6, H2AC8, H2AJ, H2BC12, H2BC18, H3C10, H3C4, H4C3, HACD4, HES1, HES4, HFE, HHIPL1, HLA-F, HMX3, HORMAD1, HOXA10, HOXA11, HOXA9, HOXD10, HPD, HPDL, HR, HSPA2, HSPB1, HSPB8, HSPG2, HTRA1, HYDIN, HYI, ICAM1, ICAM5, ICOSLG, IER5L, IFI27L2, IFI30, IFI44, IFI44L, IFIH1, IFIT3, IFITM1, IFITM2, IFITM3, IGFBP4, IGFBP6, IGFBP7, IGSF10, IKZF3, IL15, IL1A, IL1RAP, IL20RB, INF2, INPP1, IRAK3, IRF6, IRX3, ISG15, ISG20, ISLR2, ITPKB, JAG2, JUP, KCNK1, KCNK15, KCNN4, KCTD12, KDF1, KIAA0040, KIAA1217, KIFC3, KITLG, KLF17, KLHL35, KLK10, KRT15, KRT18, KRT19, KRT4, KRT6A, KRT7, KRT8, KRT80, L1CAM, LACC1, LAMA3, LAMA4, LAMA5, LAMB3, LAMC2, LENG9, LGALS1, LGALS3, LGALS3BP, LGR6, LIME1, LIPH, LLGL2, LMF2, LMNA, LMO1, LONRF3, LOX, LOXL2, LPAR5, LPIN3, LRFN4, LRG1, LRIG3, LRRC61, LRRC8E, LRRK1, LRRN2, LTBP3, LURAP1L, LY75, LYL1, LYPD5, MARVELD2, MBD3, MBP, MCRIP2, MDFIC, MECOM, MEF2B, MEGF6, MEIS1, MELTF, MEST, MET, METRN, METRNL, METTL27, MGLL, MIB2, MID2, MIF, MISP, MLKL, MMP14, MOCOS, MPZL2, MSLN, MST1R, MT1X, MT2A, MTARC1, MUC1, MVP, MX1, MXRA5, MYD88, MYO10, MYO1G, MYO5C, MYO7A, MYOF, MZT2A, MZT2B, NAAA, NAPRT, NDRG1, NDUFS7, NEFL, NES, NEURL1, NFE2, NFIC, NHLRC1, NHS, NIBAN2, NICOL1, NINJ2, NIPAL2, NKPD1, NLRC5, NLRX1, NME3, NMI, NNMT, NOG, NOL3, NPIPA3, NPNT, NPW, NQO1, NR3C1, NRP1, NTN4, NUBP2, NUP62CL, NUPR1, OAS1, OASL, OLR1, OSGIN1, OXCT1, OXCT2, P2RY11, P2RY2, P3H2, PAK6, PAPSS2, PARP10, PARP6, PBX1, PC, PCED1B, PCSK1, PCSK1N, PCSK5, PDE3A, PDGFB, PDZD2, PECAM1, PERM1, PHETA2, PHLDA2, PHLDA3, PIR, PITX1, PKMYT1, PKP1, PLA2G4A, PLAAT4, PLAUR, PLCB2, PLCL1, PLEC, PLEKHA6, PLEKHG4, PLEKHN1, PLIN2, PLK2, PLOD2, PLSCR1, PLTP, PLXNA2, PODNL1, POU2F3, PPARGC1A, PPL, PPP1R13L, PPP1R36, PPP1R3B, PRDM1, PRG4, PROB1, PROC, PROCR, PRR15, PRR5L, PRR7, PRRG2, PRRG4, PRRX2, PRTFDC1, PSCA, PSD4, PSMB10, PSMB8, PTER, PTGES, PTGS1, PTGS2, PTK6, PTPN6, PTPRB, PTPRK, PTPRQ, PTPRR, PTRH1, PTX3, PXDC1, PYCARD, PYROXD2, RAB13, RAB17, RAB27B, RAB32, RAB43, RAET1E, RANBP3L, RARRES1, RASIP1, RASSF5, RASSF7, RBM14-RBM4, RBM47, RBMS3, RBP4, REX1BD, RGMA, RGS11, RGS3, RHBDL1, RIMBP3B, RIN1, RIN2, RINL, RIPK4, RNASEL, RNF212, RPUSD1, RTN4R, RUNX1, RYR1, S100A11, S100A13, S100A14, S100A16, S100A3, S100A4, S100A6, S100A8, SACK1G, SAMD9, SCAND1, SCNN1A, SCO2, SDC4, SDR16C5, SDSL, SEC14L4, SECTM1, SEPTIN1, SERF1A, SERINC2, SERPINB1, SERPINB5, SERPINB9, SERPINE1, SFN, SH2D3A, SH2D4A, SH3TC1, SHE, SHISAL1, SIVA1, SIX2, SKAP1, SLC12A8, SLC16A14, SLC16A3, SLC16A5, SLC16A8, SLC22A4, SLC2A10, SLC33A2, SLC39A4, SLC39A8, SLC43A3, SLC52A1, SLC52A3, SLC67A1, SLC6A17, SLC7A5, SLCO3A1, SLPI, SLX1A, SMARCA2, SMC1B, SNTB1, SNX7, SOCS3, SORCS2, SORL1, SOWAHD, SOX18, SP100, SP5, SPACA6, SPACDR, SPAG16, SPINK13, SPINT1, SPINT2, ST14, ST6GALNAC2, STAMBPL1, STAT5A, STAT6, STC1, STEAP4, STING1, STON2, SULT1A1, SVEP1, SYBU, SYCP2, SYNC, SYNPO, SYT12, TACSTD2, TAF7L, TAGLN2, TAPBPL, TBC1D3H, TBX15, TBX3, TCEA3, TCIRG1, TEDC1, TELO2, TENT5A, TES, TFAP2A, TFAP2C, TFR2, TGFB1I1, TGFB2, TGFBR2, TGM2, THBD, THRB, TIGD5, TIMP3, TINAGL1, TLE3, TLL1, TLR2, TLX1, TLX2, TMEM106A, TMEM121, TMEM191B, TMT1B, TNC, TNFAIP2, TNFRSF10D, TNFSF10, TNFSF14, TNFSF9, TNS1, TOR4A, TP53I13, TP63, TPD52L1, TRADD, TRAF3IP2, TRANK1, TRAPPC5, TREX1, TRIM22, TRIM38, TRIM47, TRIM56, TRIM73, TRIP6, TSC22D4, TSHZ2, TSPAN10, TSPAN8, TSPO, TSSK6, TUBA4A, TXNIP, TYMP, UBA7, UBB, ULBP1, ULBP2, UNC13D, UNC93B1, UPP1, VAMP5, VAMP8, VASN, VAV3, VDR, VEPH1, VTN, WFIKKN1, WNT10A, WNT11, WNT5A, WNT7B, WNT9A, XKR5, YPEL3, ZC3H12A, ZC3H12D, ZFP3, ZFPM1, ZFR2, ZNF100, ZNF214, ZNF223, ZNF311, ZNF354C, ZNF441, ZNF506, ZNF524, ZNF630, ZNF703, ZNF738, ZNF785, ZNF808, ZNHIT2, ZYG11A

Column: APJCP-25-4189-s002.xlsx-L2FC_4_CASKI_AND_SIHA-Unnamed_1; APJCP-25-4189-s002.xlsx-L2FC_4_CASKI_AND_SIHA-Unnamed_2
Genes (780): AASS, ABCA1, ABCA5, ABCC9, ABCG2, ABHD16B, ACKR3, ACOT11, ACOT2, ACOT4, ACP3, ACSL5, ACTA2, ACTL10, ADAM12, ADARB2, ADAT3, ADGRG1, ADGRV1, ADM, ADPRH, ADRA2C, AGFG2, AGMAT, AGRN, AHR, AHRR, AIFM2, AJM1, AKR1B1, AKR1C1, AKR1C3, ALDH3B1, ALS2CL, ALX4, AMDHD2, AMIGO2, ANGPTL4, ANKEF1, ANKFN1, ANTKMT, ANTXR2, ANXA3, AOX1, AP5Z1, APOBEC3C, APOBEC3G, APOL1, APOL6, AQP3, ARHGAP23, ARHGAP29, ARHGAP42, ARHGDIB, ARHGEF16, ARHGEF19, ARHGEF33, ARHGEF35, ARHGEF37, ARMCX3, ASB9, ASPA, ASS1, ATG9B, ATP2C2, ATP8B4, AXL, B3GNT9, BASP1, BATF2, BBLN, BCAM, BCAR1, BCAR3, BCL11B, BCL2L10, BCL3, BDH1, BDKRB2, BEST4, BEX2, BEX4, BHLHE40, BIRC3, BMP2, BMPER, C17orf107, C1QTNF1, C1R, C1RL, C1S, C2CD4A, C3, CA2, CA9, CACNA2D1, CAPG, CARD10, CARD6, CASP10, CASP4, CASP8, CATSPERZ, CAV1, CAV2, CBR3, CBY3, CCDC122, CCDC68, CCDC85B, CCDC9B, CCL28, CCNP, CCR10, CD109, CD40, CD44, CD55, CD70, CDA, CDC42BPG, CDC42EP1, CDC42EP5, CDCP1, CDH1, CDH3, CDK14, CDK6, CDKN1A, CDKN1C, CDRT4, CDYL2, CEBPD, CEMIP, CFAP300, CFB, CGAS, CHDH, CHN2, CHPF, CHRNB4, CHTF18, CIART, CKMT1B, CLCF1, CLDN7, CLEC11A, CLMB, CLU, CMKLR2, COBLL1, COL12A1, COL5A1, COL6A1, COL7A1, COMTD1, COPZ2, COXFA4L3, CP, CPA4, CPEB2, CPNE8, CPS1, CPVL, CPZ, CRACDL, CRB3, CREG2, CRIP2, CRTAC1, CRYBA2, CSGALNACT1, CSPG4, CSRP1, CTAGE6, CTSZ, CYBA, CYBRD1, CYP1B1, DAB2, DDIT4, DDO, DDX60, DENND2D, DERL3, DGCR6, DGKG, DHRS3, DHX58, DKK1, DLX3, DMC1, DNAH11, DNAH2, DNAJA4, DPM3, DPP7, DPYD, DRAM1, DSG2, DTX4, DUSP23, DYSF, EFEMP1, EFNA1, EFNB2, EHD2, EHF, ELF3, ELFN2, EME2, EMILIN1, EN1, EN2, ENG, EPAS1, EPGN, EPHA2, EPHA4, EPHB6, EPPK1, EPS8L2, EREG, ESPN, ESRP1, ESRP2, ETS1, ETV2, EVA1C, EVPLL, FAAH, FAM167B, FAM43A, FAM43B, FAM47E, FAS, FBLN5, FBXL8, FBXO2, FBXO27, FERMT1, FGG, FGL1, FOXL2, FOXL2NB, FRK, FSCN1, FSTL3, FUT1, FXYD5, FZD6, G0S2, GABRE, GAL, GALNT3, GATA5, GBP1, GBP3, GCNT2, GDA, GJB5, GJD3, GLMP, GLT8D2, GNA15, GPD2, GPR156, GPR87, GPRC5A, GPRIN2, GPX1, GPX7, GRAMD1B, GRAMD2B, GRB7, GSAP, GSTM3, GSTO2, GUCY1A2, H1-2, H1-4, H2AC11, H2AC16, H2AC6, H2AC8, H2AJ, H2BC12, H2BC18, H3C10, H3C4, H4C3, HACD4, HES1, HES4, HFE, HHIPL1, HLA-F, HMX3, HORMAD1, HOXA10, HOXA11, HOXA9, HOXD10, HPD, HPDL, HR, HSPA2, HSPB1, HSPB8, HSPG2, HTRA1, HYDIN, HYI, ICAM1, ICAM5, ICOSLG, IER5L, IFI27L2, IFI30, IFI44, IFI44L, IFIH1, IFIT3, IFITM1, IFITM2, IFITM3, IGFBP4, IGFBP6, IGFBP7, IGSF10, IKZF3, IL15, IL1A, IL1RAP, IL20RB, INF2, INPP1, IRAK3, IRF6, IRX3, ISG15, ISG20, ISLR2, ITPKB, JAG2, JUP, KCNK1, KCNK15, KCNN4, KCTD12, KDF1, KIAA0040, KIAA1217, KIFC3, KITLG, KLF17, KLHL35, KLK10, KRT15, KRT18, KRT19, KRT4, KRT6A, KRT7, KRT8, KRT80, L1CAM, LACC1, LAMA3, LAMA4, LAMA5, LAMB3, LAMC2, LENG9, LGALS1, LGALS3, LGALS3BP, LGR6, LIME1, LIPH, LLGL2, LMF2, LMNA, LMO1, LONRF3, LOX, LOXL2, LPAR5, LPIN3, LRFN4, LRG1, LRIG3, LRRC61, LRRC8E, LRRK1, LRRN2, LTBP3, LURAP1L, LY75, LYL1, LYPD5, MARVELD2, MBD3, MBP, MCRIP2, MDFIC, MECOM, MEF2B, MEGF6, MEIS1, MELTF, MEST, MET, METRN, METRNL, METTL27, MGLL, MIB2, MID2, MIF, MISP, MLKL, MMP14, MOCOS, MPZL2, MSLN, MST1R, MT1X, MT2A, MTARC1, MUC1, MVP, MX1, MXRA5, MYD88, MYO10, MYO1G, MYO5C, MYO7A, MYOF, MZT2A, MZT2B, NAAA, NAPRT, NDRG1, NDUFS7, NEFL, NES, NEURL1, NFE2, NFIC, NHLRC1, NHS, NIBAN2, NICOL1, NINJ2, NIPAL2, NKPD1, NLRC5, NLRX1, NME3, NMI, NNMT, NOG, NOL3, NPIPA3, NPNT, NPW, NQO1, NR3C1, NRP1, NTN4, NUBP2, NUP62CL, NUPR1, OAS1, OASL, OLR1, OSGIN1, OXCT1, OXCT2, P2RY11, P2RY2, P3H2, PAK6, PAPSS2, PARP10, PARP6, PBX1, PC, PCED1B, PCSK1, PCSK1N, PCSK5, PDE3A, PDGFB, PDZD2, PECAM1, PERM1, PHETA2, PHLDA2, PHLDA3, PIR, PITX1, PKMYT1, PKP1, PLA2G4A, PLAAT4, PLAUR, PLCB2, PLCL1, PLEC, PLEKHA6, PLEKHG4, PLEKHN1, PLIN2, PLK2, PLOD2, PLSCR1, PLTP, PLXNA2, PODNL1, POU2F3, PPARGC1A, PPL, PPP1R13L, PPP1R36, PPP1R3B, PRDM1, PRG4, PROB1, PROC, PROCR, PRR15, PRR5L, PRR7, PRRG2, PRRG4, PRRX2, PRTFDC1, PSCA, PSD4, PSMB10, PSMB8, PTER, PTGES, PTGS1, PTGS2, PTK6, PTPN6, PTPRB, PTPRK, PTPRQ, PTPRR, PTRH1, PTX3, PXDC1, PYCARD, PYROXD2, RAB13, RAB17, RAB27B, RAB32, RAB43, RAET1E, RANBP3L, RARRES1, RASIP1, RASSF5, RASSF7, RBM14-RBM4, RBM47, RBMS3, RBP4, REX1BD, RGMA, RGS11, RGS3, RHBDL1, RIN1, RIN2, RINL, RIPK4, RNASEL, RNF212, RPUSD1, RTN4R, RUNX1, RYR1, S100A11, S100A13, S100A14, S100A16, S100A3, S100A4, S100A6, S100A8, SACK1G, SAMD9, SCAND1, SCNN1A, SCO2, SDC4, SDR16C5, SDSL, SEC14L4, SECTM1, SEPTIN1, SERINC2, SERPINB1, SERPINB5, SERPINB9, SERPINE1, SFN, SH2D3A, SH2D4A, SH3TC1, SHE, SHISAL1, SIVA1, SIX2, SKAP1, SLC12A8, SLC16A14, SLC16A3, SLC16A5, SLC16A8, SLC22A4, SLC2A10, SLC33A2, SLC39A4, SLC39A8, SLC43A3, SLC52A1, SLC52A3, SLC67A1, SLC6A17, SLC7A5, SLCO3A1, SLPI, SLX1A, SMARCA2, SMC1B, SNTB1, SNX7, SOCS3, SORCS2, SORL1, SOWAHD, SOX18, SP100, SP5, SPACA6, SPACDR, SPAG16, SPINK13, SPINT1, SPINT2, ST14, ST6GALNAC2, STAMBPL1, STAT5A, STAT6, STC1, STEAP4, STING1, STON2, SULT1A1, SVEP1, SYBU, SYCP2, SYNC, SYNPO, SYT12, TACSTD2, TAF7L, TAGLN2, TAPBPL, TBC1D3H, TBX15, TBX3, TCEA3, TCIRG1, TEDC1, TELO2, TENT5A, TES, TFAP2A, TFAP2C, TFR2, TGFB1I1, TGFB2, TGFBR2, TGM2, THBD, THRB, TIGD5, TIMP3, TINAGL1, TLE3, TLL1, TLR2, TLX1, TLX2, TMEM106A, TMEM121, TMEM191B, TMT1B, TNC, TNFAIP2, TNFRSF10D, TNFSF10, TNFSF14, TNFSF9, TNS1, TOR4A, TP53I13, TP63, TPD52L1, TRADD, TRAF3IP2, TRANK1, TRAPPC5, TREX1, TRIM22, TRIM38, TRIM47, TRIM56, TRIP6, TSC22D4, TSHZ2, TSPAN10, TSPAN8, TSPO, TSSK6, TUBA4A, TXNIP, TYMP, UBA7, UBB, ULBP1, ULBP2, UNC13D, UNC93B1, UPP1, VAMP5, VAMP8, VASN, VAV3, VDR, VEPH1, VTN, WFIKKN1, WNT10A, WNT11, WNT5A, WNT7B, WNT9A, XKR5, YPEL3, ZC3H12A, ZC3H12D, ZFP3, ZFPM1, ZFR2, ZNF100, ZNF214, ZNF223, ZNF311, ZNF354C, ZNF441, ZNF506, ZNF524, ZNF630, ZNF703, ZNF738, ZNF785, ZNF808, ZNHIT2, ZYG11A

Column: APJCP-25-4189-s002.xlsx-L2FC_4_CASKI_AND_SIHA-CASKI_1085_genes; APJCP-25-4189-s002.xlsx-L2FC_4_CASKI_AND_SIHA-Unnamed_13; APJCP-25-4189-s002.xlsx-L2FC_4_CASKI_AND_SIHA-Unnamed_14
Genes (1005): AASS, ABCA1, ABCA12, ABCA5, ABHD16B, ABTB3, ACE2, ACOT2, ACOT4, ACP3, ACSL5, ACTA2, ACTL10, ACVR1C, ADA2, ADAM12, ADAM8, ADAMTS1, ADAMTSL4, ADAP1, ADAT3, ADGRE2, ADGRF1, ADGRF4, ADGRG1, ADM, ADPRH, AFAP1L1, AFAP1L2, AGMAT, AGRN, AHNAK, AHNAK2, AHR, AIFM2, AJM1, AKR1C1, AKR1C3, ALCAM, ALDH1A3, ALDH3B1, ALPK3, ALS2CL, AMDHD2, AMIGO2, AMPD3, ANGPT1, ANGPTL4, ANK1, ANK3, ANKEF1, ANKRD18B, ANKRD22, ANKRD65, ANOS1, ANPEP, ANTKMT, ANTXR2, ANXA3, ANXA9, AOX1, AP1M2, AP5Z1, APLN, APOBEC3B, APOBEC3C, APOL1, APOL6, AQP3, ARHGAP23, ARHGAP24, ARHGAP29, ARHGAP4, ARHGAP42, ARHGDIB, ARHGEF16, ARHGEF19, ARHGEF33, ARHGEF35, ARHGEF37, ARL4C, ARMCX3, ARTN, ASB9, ASCL2, ATG9B, ATP2C2, ATP6V0A4, ATP8B1, ATXN1, AXL, B3GNT9, BACE2, BAIAP2L2, BASP1, BATF2, BBLN, BCAM, BCAR1, BCAR3, BCL3, BDH1, BDNF, BEST4, BICDL2, BIK, BIRC3, BLACAT1, BMP2, BOLA2B, C11orf52, C17orf107, C1QTNF1, C1RL, C1orf116, C3, C3orf52, CA2, CA9, CACNA1A, CACNA2D1, CALB1, CAMK2N1, CAMK4, CAPG, CARD10, CARD6, CASP4, CASP8, CATSPER1, CATSPERZ, CAV1, CAV2, CCBE1, CCDC122, CCDC61, CCDC68, CCDC71L, CCDC80, CCDC85B, CCDC9B, CCL28, CD109, CD22, CD24, CD274, CD40, CD44, CD68, CD82, CD86, CDA, CDC42BPG, CDC42EP1, CDC42EP5, CDCA7L, CDCP1, CDH1, CDH2, CDH3, CDK14, CDK15, CDK6, CDKL2, CDKN1A, CDYL2, CEBPD, CEMIP, CEP126, CFAP20DC, CFAP251, CFAP300, CFB, CFH, CGAS, CHCHD10, CHRNB4, CHST7, CHTF18, CIART, CITED4, CLCF1, CLDN11, CLDN16, CLDN4, CLDN7, CLIC5, CLMB, CLMP, CLTRN, CMKLR2, CNKSR1, COL12A1, COL17A1, COL1A1, COL5A1, COL7A1, COL8A2, COL9A3, COMTD1, COPZ2, CORO6, CP, CPA4, CPEB2, CPNE8, CPVL, CPZ, CRABP2, CRACDL, CRB3, CREG2, CRIP2, CRISPLD2, CRYBA2, CRYBG2, CSF1R, CSGALNACT1, CSPG4, CSRP1, CSTA, CTCFL, CTSD, CTSO, CTSZ, CXXC5, CYBA, CYP1B1, CYP4F11, CYSRT1, DAB2, DDIT4, DDR1, DDX60, DEF6, DENND1C, DENND2A, DENND2D, DEPP1, DERL3, DHRS3, DHX58, DISP3, DLC1, DLK2, DLL1, DLX3, DMD, DMRTA1, DNAH11, DNAJA4, DNER, DOCK8, DPF3, DPP7, DPYD, DRAM1, DSC2, DSC3, DSG2, DTX2, DTX4, DUOX1, DUSP23, DUSP4, DYSF, EDN1, EDNRA, EFEMP1, EFHD2, EFNB2, EGFR, EHD2, EHF, ELF3, ELF4, ELFN2, ELMO3, EN2, ENPEP, ENTPD2, ENTPD3, EPAS1, EPCAM, EPGN, EPHA2, EPHA4, EPHB6, EPN3, EPPK1, EPS8L1, EPS8L2, ERMP1, ESPN, ESR1, ESRP1, ESRP2, ETS1, ETV2, EVA1C, EYA2, F12, F3, FAM110A, FAM111A, FAM20C, FAM43A, FAS, FAT2, FAT4, FBLN7, FBXL8, FBXO32, FCHSD1, FERMT1, FGD3, FGF11, FHDC1, FIBCD1, FILIP1L, FLG, FLRT2, FMN1, FN1, FOLR3, FOSL1, FOXF2, FOXL2, FRK, FRMD4B, FRMD6, FSCN1, FST, FSTL3, FTH1, FUT1, FUT3, FXYD5, FZD6, GALNT14, GALNT3, GAS6, GATA3, GBP1, GBP3, GBX1, GDA, GFI1, GFOD1, GGN, GJB4, GJB5, GLI3, GLIPR1, GLIS3, GLMP, GLT8D2, GNA15, GNAO1, GOLGA7B, GPD2, GPER1, GPNMB, GPR156, GPR37, GPR85, GPR87, GPRC5A, GPX1, GRAMD1B, GRAMD2B, GRB7, GRHL2, GRIN2C, GSAP, GSTO2, H1-2, H2AC6, H2AJ, H2BC12, H3C10, H4C3, HAS2, HAS3, HCAR2, HEPHL1, HES1, HES2, HES4, HFE, HKDC1, HLA-A, HLA-F, HMSD, HOMER3, HORMAD1, HOXA10, HOXA9, HOXD10, HOXD11, HPDL, HR, HS3ST1, HSD17B8, HSPA2, HSPA6, HSPB1, HSPB8, HSPG2, HTR7, HYI, ICAM1, ICAM5, ICOSLG, ID1, IER3, IER5L, IFI27L2, IFI35, IFI44, IFI44L, IFIH1, IFIT2, IFIT3, IFITM1, IFITM2, IFITM3, IFNE, IGFBP3, IGFBP4, IGFBP5, IGFBP6, IGFBP7, IGSF9, IKZF3, IL12RB2, IL15, IL15RA, IL17RE, IL1A, IL1RAP, IL24, IL6R, ILDR1, INAVA, INHBA, INHBB, INPP1, INPP4B, INPP5D, IQANK1, IQCJ-SCHIP1, IQSEC3, IRF6, IRX3, ISG20, ITGA3, ITGB4, ITGBL1, ITPKB, ITPR3, JAG1, JAG2, JDP2, JUNB, JUP, KCNIP3, KCNJ2, KCNK1, KCNK15, KCNK6, KCNN4, KCNQ5, KCNS3, KCP, KCTD12, KDF1, KIAA0040, KIAA1217, KIAA1755, KIFC3, KITLG, KLC3, KLF4, KLHL35, KLK8, KRT15, KRT18, KRT19, KRT5, KRT6A, KRT7, KRT8, KRT80, KRTCAP3, L1CAM, LACC1, LAMA3, LAMA5, LAMB1, LAMB3, LAMC2, LCK, LDHC, LENG9, LFNG, LGALS1, LGALS3, LGALS3BP, LGALS8, LGALS9, LGR6, LIF, LIME1, LIPE, LIPG, LIPH, LLGL2, LMF2, LMNA, LMO7, LONRF3, LOX, LOXL2, LPAR3, LPAR5, LPIN3, LRATD2, LRFN4, LRG1, LRIG3, LRRC34, LRRC4C, LRRC8E, LRRK1, LTBP3, LY75, LYPD1, LYPD3, LYPD5, M1AP, MAFK, MAL, MAPK13, MARCKS, MARVELD2, MARVELD3, MAST4, MBP, MDFI, MDGA1, MDK, MECOM, MEF2B, MEGF6, MEI1, MEIS2, MELTF, MEST, MET, METRN, METRNL, MFNG, MGAM, MGAT5B, MGLL, MIB2, MICAL2, MICALL2, MID2, MIF, MISP, MLKL, MMP14, MMP2, MMP28, MMRN2, MOB3B, MPZL2, MROH6, MSLN, MST1R, MT1X, MT2A, MTARC1, MVP, MX1, MXRA5, MYD88, MYO10, MYO1B, MYO3B, MYO5C, MYO7A, MYOF, MYPN, MZT2A, MZT2B, N4BP3, NAAA, NAALADL2, NAPRT, NAT16, NAV1, NAV2, NAV3, NCOR2, NDRG1, NDUFS7, NECTIN3, NECTIN4, NEFL, NEFM, NEURL1, NEURL3, NFE2, NHLRC1, NHS, NICOL1, NIPAL2, NIPAL4, NLRC5, NLRX1, NMB, NMI, NNAT, NNMT, NOL3, NOTCH1, NOXA1, NPAS4, NPNT, NQO1, NR3C1, NRP1, NRP2, NRXN3, NTN4, NTNG1, NTRK2, NUDT8, NWD1, NXNL2, ODAPH, OLFML3, OLR1, OSGIN1, OSMR, OTUD1, OVOL1, OVOL2, OXCT1, OXCT2, OXR1, P2RY11, P2RY2, P3H2, PADI3, PAK6, PANX2, PAPPA, PARP10, PARP6, PCDH1, PCDHGB5, PCED1B, PCSK1, PCSK5, PDE2A, PDGFB, PDGFC, PDLIM1, PDPN, PDZD2, PEAR1, PFKP, PGCKA1, PHETA2, PHEX, PHLDA1, PHLDA2, PHLDA3, PHYHIPL, PIR, PKD1L2, PKMYT1, PKP1, PLA2G4A, PLAT, PLAU, PLAUR, PLCB2, PLEC, PLEKHA6, PLEKHF1, PLEKHG4, PLEKHG6, PLEKHN1, PLK2, PLOD2, PLSCR1, PLTP, PLXNA2, PLXNB2, PLXNB3, PMEPA1, POU3F2, PPL, PPP1R13L, PPP1R16A, PPP1R1C, PPP1R3B, PRDM1, PROB1, PROCR, PROM2, PROSER2, PRR15, PRR7, PRRG2, PRRG4, PRSS23, PSCA, PSD3, PSD4, PSG3, PSMB10, PSMB8, PTAFR, PTER, PTGER2, PTGER4, PTGES, PTGS2, PTHLH, PTK6, PTPN6, PTPRB, PTPRH, PTPRK, PTPRM, PTPRR, PTRH1, PXDC1, PYCARD, PYROXD2, RAB13, RAB17, RAB25, RAB27B, RAB32, RAB38, RAB43, RAPGEF3, RAPGEF5, RASAL1, RASD2, RASEF, RASGRF1, RASIP1, RASSF7, RASSF9, RBM14-RBM4, RBM42, RBM47, RBMS3, RBP1, RFTN1, RGMA, RGS3, RHBDL2, RIN1, RIN2, RIN3, RIPK4, RIPOR3, RND3, RNF144B, RNF212, RNF224, RNF43, RP1L1, RTN4R, RTN4RL2, RUNX1, RUNX2, RYR1, S100A11, S100A13, S100A14, S100A16, S100A2, S100A3, S100A4, S100A6, S100A8, SACK1G, SACK1H, SAMD12, SAMD9, SAT1, SATB1, SBNO2, SCEL, SCNN1A, SCO2, SDC4, SDR16C5, SECTM1, SELL, SEMA7A, SERINC2, SERPINB1, SERPINB2, SERPINB5, SERPINB9, SERPINE1, SERPING1, SETBP1, SFN, SH2D3A, SH2D4A, SH3TC1, SIGIRR, SIRPB1, SIVA1, SIX2, SLC12A8, SLC16A12, SLC16A14, SLC16A3, SLC16A5, SLC16A8, SLC22A4, SLC33A2, SLC37A2, SLC39A2, SLC39A4, SLC43A3, SLC44A4, SLC52A1, SLC52A3, SLC67A1, SLC6A17, SLCO3A1, SLFN12, SLFN13, SLITRK6, SLPI, SLX1A, SMARCA2, SMC1B, SNAI2, SNAP25, SNX7, SOCS3, SORCS2, SOWAHB, SOWAHD, SOX15, SOX30, SOX7, SOX9, SP100, SP140, SP6, SP9, SPAG16, SPATA6L, SPEF1, SPINT1, SPINT2, ST14, ST6GALNAC2, STAG3, STAMBPL1, STAP2, STAT5A, STAT6, STEAP1B, STEAP4, STING1, STON2, SULF2, SUSD2, SV2A, SYCP2, SYNC, SYNPO, TACR2, TACSTD2, TAGLN2, TAPBPL, TBC1D2, TBX3, TCAF2, TCF4, TCIRG1, TEDC1, TENT5A, TES, TESMIN, TFAP2A, TFAP2C, TFR2, TGFA, TGFB1I1, TGFB2, TGFBR2, TGM2, THBD, THBS1, THRB, THSD4, TIGD5, TINAGL1, TLE4, TLR1, TLR2, TM4SF19, TMC4, TMC5, TMC6, TMC8, TMEM102, TMEM106A, TMEM132B, TMEM171, TMEM191B, TMEM40, TMPRSS11D, TMPRSS13, TMSB15B, TNC, TNFAIP2, TNFRSF10D, TNFSF10, TNFSF14, TNS1, TNS3, TOR4A, TP63, TRAF3IP2, TRANK1, TRAPPC5, TREX1, TREX2, TRIM16, TRIM17, TRIM22, TRIM34, TRIM38, TRIM47, TRIM54, TRIM56, TRIM6, TRIP6, TSLP, TSSK6, TTC7A, TUBA4A, TXNIP, TYMP, UBB, ULBP1, UNC13D, UPK2, UPP1, VAMP5, VAMP8, VASN, VAV1, VAV3, VDR, VEPH1, VILL, VIT, VSNL1, WDR97, WNT10A, WNT16, WNT5B, WNT7B, WNT9A, XDH, XK, YPEL3, ZC3H12A, ZC3H12D, ZFPM1, ZFR2, ZNF214, ZNF223, ZNF311, ZNF354C, ZNF441, ZNF467, ZNF516, ZNF630, ZNF662, ZNF703, ZNF785, ZNF808, ZNHIT2, ZNRD2

Column: APJCP-25-4189-s002.xlsx-593_L2FC_4_CASKI_AND_SIHA-CaSki_4; APJCP-25-4189-s002.xlsx-593_L2FC_4_CASKI_AND_SIHA-SiHa_4_0
Genes (556): AASS, ABCA1, ABCA5, ABHD16B, ACOT2, ACOT4, ACP3, ACSL5, ACTA2, ACTL10, ADAM12, ADAT3, ADGRG1, ADM, ADPRH, AGMAT, AGRN, AHR, AIFM2, AJM1, AKR1C1, AKR1C3, ALDH3B1, ALS2CL, AMDHD2, AMIGO2, ANGPTL4, ANKEF1, ANTKMT, ANTXR2, ANXA3, AOX1, AP5Z1, APOBEC3C, APOL1, APOL6, AQP3, ARHGAP23, ARHGAP29, ARHGAP42, ARHGDIB, ARHGEF16, ARHGEF19, ARHGEF33, ARHGEF35, ARHGEF37, ARMCX3, ASB9, ATG9B, ATP2C2, AXL, B3GNT9, BASP1, BATF2, BBLN, BCAM, BCAR1, BCAR3, BCL3, BDH1, BEST4, BIRC3, BMP2, C17orf107, C1QTNF1, C1RL, C3, CA2, CA9, CACNA2D1, CAPG, CARD10, CARD6, CASP4, CASP8, CATSPERZ, CAV1, CAV2, CCDC122, CCDC68, CCDC85B, CCDC9B, CCL28, CD109, CD40, CD44, CDA, CDC42BPG, CDC42EP1, CDC42EP5, CDCP1, CDH1, CDH3, CDK14, CDK6, CDKN1A, CDYL2, CEBPD, CEMIP, CFAP300, CFB, CGAS, CHRNB4, CHTF18, CIART, CLCF1, CLDN7, CLMB, CMKLR2, COL12A1, COL5A1, COL7A1, COMTD1, COPZ2, CP, CPA4, CPEB2, CPNE8, CPVL, CPZ, CRACDL, CRB3, CREG2, CRIP2, CRYBA2, CSGALNACT1, CSPG4, CSRP1, CTSZ, CYBA, CYP1B1, DAB2, DDIT4, DDX60, DENND2D, DERL3, DHRS3, DHX58, DLX3, DNAH11, DNAJA4, DPP7, DPYD, DRAM1, DSG2, DTX4, DUSP23, DYSF, EFEMP1, EFNB2, EHD2, EHF, ELF3, ELFN2, EN2, EPAS1, EPGN, EPHA2, EPHA4, EPHB6, EPPK1, EPS8L2, ESPN, ESRP1, ESRP2, ETS1, ETV2, EVA1C, FAM43A, FAS, FBXL8, FERMT1, FOXL2, FRK, FSCN1, FSTL3, FUT1, FXYD5, FZD6, GALNT3, GBP1, GBP3, GDA, GJB5, GLMP, GLT8D2, GNA15, GPD2, GPR156, GPR87, GPRC5A, GPX1, GRAMD1B, GRAMD2B, GRB7, GSAP, GSTO2, H1-2, H2AC6, H2AJ, H2BC12, H3C10, H4C3, HES1, HES4, HFE, HLA-F, HORMAD1, HOXA10, HOXA9, HOXD10, HPDL, HR, HSPA2, HSPB1, HSPB8, HSPG2, HYI, ICAM1, ICAM5, ICOSLG, IER5L, IFI27L2, IFI44, IFI44L, IFIH1, IFIT3, IFITM1, IFITM2, IFITM3, IGFBP4, IGFBP6, IGFBP7, IKZF3, IL15, IL1A, IL1RAP, INPP1, IRF6, IRX3, ISG20, ITPKB, JAG2, JUP, KCNK1, KCNK15, KCNN4, KCTD12, KDF1, KIAA0040, KIAA1217, KIFC3, KITLG, KLHL35, KRT15, KRT18, KRT19, KRT6A, KRT7, KRT8, KRT80, L1CAM, LACC1, LAMA3, LAMA5, LAMB3, LAMC2, LENG9, LGALS1, LGALS3, LGALS3BP, LGR6, LIME1, LIPH, LLGL2, LMF2, LMNA, LONRF3, LOX, LOXL2, LPAR5, LPIN3, LRFN4, LRG1, LRIG3, LRRC8E, LRRK1, LTBP3, LY75, LYPD5, MARVELD2, MBP, MECOM, MEF2B, MEGF6, MELTF, MEST, MET, METRN, METRNL, MGLL, MIB2, MID2, MIF, MISP, MLKL, MMP14, MPZL2, MSLN, MST1R, MT1X, MT2A, MTARC1, MVP, MX1, MXRA5, MYD88, MYO10, MYO5C, MYO7A, MYOF, MZT2A, MZT2B, NAAA, NAPRT, NDRG1, NDUFS7, NEFL, NEURL1, NFE2, NHLRC1, NHS, NICOL1, NIPAL2, NLRC5, NLRX1, NMI, NNMT, NOL3, NPNT, NQO1, NR3C1, NRP1, NTN4, OLR1, OSGIN1, OXCT1, OXCT2, P2RY11, P2RY2, P3H2, PAK6, PARP10, PARP6, PCED1B, PCSK1, PCSK5, PDGFB, PDZD2, PHETA2, PHLDA2, PHLDA3, PIR, PKMYT1, PKP1, PLA2G4A, PLAUR, PLCB2, PLEC, PLEKHA6, PLEKHG4, PLEKHN1, PLK2, PLOD2, PLSCR1, PLTP, PLXNA2, PPL, PPP1R13L, PPP1R3B, PRDM1, PROB1, PROCR, PRR15, PRR7, PRRG2, PRRG4, PSCA, PSD4, PSMB10, PSMB8, PTER, PTGES, PTGS2, PTK6, PTPN6, PTPRB, PTPRK, PTPRR, PTRH1, PXDC1, PYCARD, PYROXD2, RAB13, RAB17, RAB27B, RAB32, RAB43, RASIP1, RASSF7, RBM14-RBM4, RBM47, RBMS3, RGMA, RGS3, RIN1, RIN2, RIPK4, RNF212, RTN4R, RUNX1, RYR1, S100A11, S100A13, S100A14, S100A16, S100A3, S100A4, S100A6, S100A8, SACK1G, SAMD9, SCNN1A, SCO2, SDC4, SDR16C5, SECTM1, SERINC2, SERPINB1, SERPINB5, SERPINB9, SERPINE1, SFN, SH2D3A, SH2D4A, SH3TC1, SIVA1, SIX2, SLC12A8, SLC16A14, SLC16A3, SLC16A5, SLC16A8, SLC22A4, SLC33A2, SLC39A4, SLC43A3, SLC52A1, SLC52A3, SLC67A1, SLC6A17, SLCO3A1, SLPI, SLX1A, SMARCA2, SMC1B, SNX7, SOCS3, SORCS2, SOWAHD, SP100, SPAG16, SPINT1, SPINT2, ST14, ST6GALNAC2, STAMBPL1, STAT5A, STAT6, STEAP4, STING1, STON2, SYCP2, SYNC, SYNPO, TACSTD2, TAGLN2, TAPBPL, TBX3, TCIRG1, TEDC1, TENT5A, TES, TFAP2A, TFAP2C, TFR2, TGFB1I1, TGFB2, TGFBR2, TGM2, THBD, THRB, TIGD5, TINAGL1, TLR2, TMEM106A, TMEM191B, TNC, TNFAIP2, TNFRSF10D, TNFSF10, TNFSF14, TNS1, TOR4A, TP63, TRAF3IP2, TRANK1, TRAPPC5, TREX1, TRIM22, TRIM38, TRIM47, TRIM56, TRIP6, TSSK6, TUBA4A, TXNIP, TYMP, UBB, ULBP1, UNC13D, UPP1, VAMP5, VAMP8, VASN, VAV3, VDR, VEPH1, WNT10A, WNT7B, WNT9A, YPEL3, ZC3H12A, ZC3H12D, ZFPM1, ZFR2, ZNF214, ZNF223, ZNF311, ZNF354C, ZNF441, ZNF630, ZNF703, ZNF785, ZNF808, ZNHIT2
